Paper: PMC9133896
Gene lists read by software from the paper's tables and supplementary files (Rummagene). Names were converted to human gene symbols, whatever the organism studied; row order is not kept.

Column: DM2022-3085289.nxml--Gene
Caption: was obtained: Risk score = 0.224∗ENSG00000236081 (ELFN1 − AS1) − 1.035∗ENSG00000131849 (ZNF132) (Figure 7(b), **Table 2**  13 DMDGs and compounds that can interact with themBST1CDO1CLEC14ACOX7A1DDR2FCER1AGSTM5HBBRIC3SERPINB5SPARCVCAM1XDH
Genes (13): BST1, CDO1, CLEC14A, COX7A1, DDR2, FCER1A, GSTM5, HBB, RIC3, SERPINB5, SPARC, VCAM1, XDH
